Paper: PMC11148184 (part 2 of 3)
Gene lists read by software from the paper's tables and supplementary files (Rummagene). Names were converted to human gene symbols, whatever the organism studied; row order is not kept.

Column: 44320_2024_32_MOESM7_ESM.xlsx-SuppTable6a-APMS-HEK293TREX-PreyGene
Genes (2241): TRIM21, ATP2B2, CDKN2A, PSRC1, TLN1, RPL35A, DNAJA2, SFPQ, RPS20, COPS3, ECHS1, PRDX2, MAPRE1, SLC1A5, DEPDC1, RAB3GAP1, PSMC5, PPIL3, HECTD4, TRMT112, TMEM63B, MACO1, CHD3, WASHC2A, ATP5F1B, VILL, TGOLN2, VARS1, JPH3, HSPA4, PFDN2, CHAF1B, STIP1, CPE, PRP4K, ACTR3, P2RX2, HNRNPA1, SNRPG, PGRMC1, UMPS, XKR6, COPS6, HNRNPH1, TRIM29, U2SURP, FLII, GOLGA4, CSTF3, RRM2, SF3A2, CIRSR, NCAPH, VWCE, GLUD1, KIN, NUP214, SPTBN2, AHSG, WDR46, DNAJB12, GHSR, ZC3HAV1, LIMA1, UBQLN2, METTL2B, AP1G1, COPG2, H2BC3, CCNT1, TMOD3, ALKBH5, STRAP, CENPF, TYSND1, MED17, RIGI, RPL9, P4HB, SYMPK, UBB, EIF3CL, RPL3, DCTN2, MORF4L2, FAM50A, YY1AP1, RBBP7, MYH6, IFT122, PSPC1, BUB1B, DCTPP1, HPRT1, PDIA3, CTSA, SCN11A, TRIM33, PEG10, TPI1, SSRP1, HSDL2, C9orf43, ARPP21, PUF60, SLC22A6, NFATC2IP, ODR4, CADPS2, SAMHD1, PBDC1, REV3L, MON1A, USP9X, GLS, HSPE1, NUP50, PFAS, PNPT1, WDR77, MAGED2, CEP41, MYH10, SEC24B, PNMA2, SSBP1, RAB1B, PAGR1, ELAVL1, NBPF10, NEK4, ANXA2, LRTM3, SACK1G, ST14, NDUFB11, SLC25A6, HNRNPA2B1, TANC2, RAB21, DLX6, HBS1L, RAB5A, EEA1, IPO11, CEACAM8, PPP5C, TXLNA, TMEM71, RPL13, NUP88, BTF3, SMS, DPM1, MAP4, LNPEP, SEC23IP, CNN3, CARMIL3, EARS2, SLF2, RBM39, PEX5, ARHGEF6, ATP5IF1, GINS2, PIP4K2B, SVIL, SPPL2B, UGP2, PSMB4, ARPC4, WDR62, EIF3E, RTF2, KIF24, TACO1, OGDH, KRT12, ABCF3, ACSL4, GPC6, TLR5, ZNHIT2, RPA2, TNXB, CASK, DNAH6, PLEKHH1, TIMELESS, WDR33, BCL11B, PIK3C3, USP34, CEMP1, ATP5F1A, THNSL1, DNAJC11, FARSA, NPAS3, LSM6, PINX1, VCP, DNPH1, ECPAS, UNC45A, JUP, DDRGK1, PIK3R1, PPWD1, XPO6, MAP7, PSMD3, ETFA, IBA57, RPL29, TRMT6, BRD2, RPL10, RDX, ASF1B, MISO1, LIN7A, HAGH, THSD7A, NELFB, SMTNL1, PRDX6, PSME3, RPS5, UBE2O, CAP1, LTBP3, KRT18, REPS1, F5, TUBA1A, EIF5A, HNRNPC, SNX2, ACADM, SAE1, ATP6V1B2, TXNDC12, HADH, CGN, SF3B5, EIF3H, IDH3A, DDX46, TUBB8, DHX35, NUP153, TSLIG3A, JPT1, USHBP1, PLK1, RPL31, PI4KA, LTK, GCN1, DNAH8, DCD, WDTC1, HSP90AB1, EAF1, AVEN, NRXN1, PPP1CB, UNK, DIAPH2, NUDCD3, MRPL12, PGAM5, LSM14B, NMT1, CPSF3, CCDC59, NELFE, NUP188, POLR2H, PABPC1, PRSS1, PPP1R2, EAF2, COPE, RPL23, PCNA, UBL4A, RPS19, SHMT2, HYPK, RAB7A, SMC1A, CIAO1, FBXO28, ACOT7, DNAH14, PCLAF, RNF31, WDR82, EEF1A2, CUL4B, SPC24, DNAH1, TUBB2B, VIM, HSPH1, HDAC1, NUP160, THSD1, PCBP1, EFHD2, KIAA1143, PRKAR2A, AKT2, RBBP4, CCT2, RNF40, COPS2, ELAC2, BZW2, METTL1, SET, SH3BGRL3, DSE, EPPK1, UPF3B, NUCB1, GNAS, ACADSB, ATP6V1A, TPM4, CRELD2, KIAA0513, DHPS, CDIPT, MLLT11, HSPA8, MSN, ARID1A, ZCCHC17, CALR, TMBIM6, MIA3, RPS2, EIF4A3, AP1B1, HARS1, U2AF1, FAF1, TXN2, CACNA1G, SMARCD1, CCNT2, C4A, PIGS, INSIG1, CMBL, SUPT5H, CNOT7, NCAPD2, HUWE1, EFTUD2, EIF3C, ADGRA2, RPL26, PRRC2C, AFG3L2, EEF1G, TNPO1, DCDC1, ERH, MTAP, CWC25, EPC2, EIF2S1, DCN, BAG3, QPCT, ZNF875, ACTR1A, FKBPL, ZC3H4, DVL3, P4HA1, ZYX, NANS, THBS2, MYNN, ACTN1, APEX1, PSMB3, ZNF507, CNTLN, HMGB1, HSPBP1, IPO8, FBXW8, CLU, AGBL1, H2AZ2, PTPN11, IPO7, PIN1, SRSF11, MACF1, NOAZFP, PRPS1, BCS1L, POLA1, ARHGDIA, RPS26, SUB1, SORL1, TSLIG3B, PRKDC, RGS16, STRN3, ABCE1, CNTN3, BRD1, IQSEC2, VAC14, GLUL, PRPSAP1, RBM33, KIF18A, LZTFL1, HACD3, CKAP5, RUVBL1, CLN6, CDC42, SEC61B, ELOC, PRR36, RPS18, C19orf25, ACSM2A, UFD1, RPS3A, ZMAT2, EIF3I, RAMAC, RPAP1, MRI1, TNIK, SPARCL1, RPS10, ATP5F1C, VPS35, CSE1L, TCOF1, PSMD4, PAWR, NTPCR, HMGN2, SHMT1, C11orf58, HNRNPA0, DLAT, CDK2AP1, SLAMF9, YY1, GPAT4, CCAR1, TMPRSS12, ZNF207, FKBP4, RPL4, CLTC, DRC1, NCKAP1, NUP62, TBR1, RPN2, ECH1, GEMIN5, PARK7, PTMS, MCMBP, IDH1, XRN2, CALM2, COQ8A, FRG1, KLC4, SRP72, PTBP1, LGALS3, PSMC1, HOMER1, KMT2A, RPS29, BRINP1, GARRE1, RTN3, RPL38, DACH2, KCTD12, MYH15, RRBP1, MCM6, CCDC178, KDM3B, FUS, RPSA, EPB41, HNRNPAB, KPNA4, CLASP2, DCDC2C, NRDC, SLC39A7, SF3B6, ESF1, RTCB, CPNE4, CARHSP1, RBIS, MGA, TUBB4A, EIF3L, ADRM1, COPS7B, TBCA, EZR, H1-2, HNRNPD, RBMXL1, CTNND1, CHMP4B, DRG2, BAG2, SERBP1, TARDBP, SRRM2, CYCS, CAND1, CBS, ASNS, CD2BP2, NWD2, RAB2A, C1orf159, OXSR1, COPS8, SND1, PRPSAP2, ACTL6A, DNAH5, KRT8, NOP2, AP3S1, SNAP29, SNRPF, SRRT, MARCKS, CNOT11, GOLGA6L2, PSMD11, KIAA0825, ACAT1, MYBBP1A, TMX3, BOD1L1, GRIN3B, UBR1, IFRD1, ESS2, CKB, KRT9, MCM4, DGKH, ANP32B, RPA3, KLHL10, NONO, ARL14, H3C7, CARM1, RPS9, PPP6R1, GNPDA1, SP1, RBMX2, TIMM13, MRTO4, ALDOC, EMD, AGA, EIF5B, SPTAN1, BLVRA, PGM2, PA2G4, RPL11, LARP7, SNCA, MAEA, ACLY, RUVBL2, EIF4A1, RSU1, SKIC3, SAMD14, ME2, FAM161A, YWHAQ, RAP1GDS1, PARP6, SDHA, DCLK1, TRMT1, INVS, HNRNPK, RBM3, KCTD17, NMD3, SLIRP, DNM2, PIP4K2C, HSD17B10, MYO1C, ESPL1, ATP1A1, TKT, HCFC1, TUBA1C, XPO1, SLC4A1AP, MYL6, SCNN1D, NKAP, ALB, NKTR, PPIG, HSPA4L, RPLP2, SCP2D1, LARP1, SLC35F6, PRKAG1, CPSF7, NUP85, ZNF251, DNAJC8, FASN, TRMT10C, TENM2, SEH1L, PALLD, TAF4, DDOST, SART1, MSH2, BAZ1B, GLO1, XRCC5, GNB1, NDRG1, RAB10, PER2, ABRAXAS2, ZNF281, EPB41L2, ZSWIM8, KIR2DS4, RFC4, RASSF8, TPP1, C5orf34, RNF121, NAV3, STAT1, MYO5A, C12orf43, NUP155, PM20D2, CALD1, KMT5C, PRUNE2, CCNK, RPS17, CTNNA1, PGK1, DNAJB1, ELP2, BRF1, CCDC97, BCLAF1, CHERP, PRPF6, RPL24, GSPT1, GABRG2, PRPS2, LUZP1, UTP18, UROC1, STMN1, SCAMP3, CFL1, IDE, IARS1, LSM2, RPLP1, CUL2, GPI, VPS36, KIF11, RAB3IP, ISOC1, PACSIN2, NUP133, C3orf52, WNK1, NOP56, ZGPAT, AK2, CUL3, CSRP2, ERCC3, SRP14, PITPNC1, ACTBL2, RPS7, FANCD2, RHOA, KIF14, HSPA5, C1QBP, DDX19A, ALDOA, NUP107, SMIM20, STK26, RPA1, OLA1, POLR2B, TXN, SACS, SMU1, PPP1CC, CPA3, ARFGAP1, UBE2L3, PAK1IP1, PPP2R2A, PSME4, EDC4, GTF2F1, TCEA1, TPP2, PNISR, EIF6, PFN1, MIER1, SNRPA, GTSE1, SNAPIN, USP44, DARS1, ITPRID2, MDH1, HSP90B1, USP1, EME1, ADAMTS12, RANGAP1, TNPO3, GSTO1, BABAM1, MED1, USP5, LRP1B, KIF2C, SH3GL1, DDX41, MOB1A, MAZ, EPS15L1, KPNA6, SNRNP27, ARGLU1, EEF1A1, HNRNPDL, RSRC1, FNIP2, CISD3, C15orf40, EIF3M, CLIC1, ZNF638, MTMR12, CNKSR3, GAPDH, MCM2, CCDC8, PIN4, SEC23A, RNH1, SMARCC1, ATP6V1C1, GLMN, ZNF598, INF2, COA3, RHOJ, TNPO2, PHIP, CNIH4, CCDC124, TDRP, EIF3A, TNRC6B, KPNA1, PSMC4, PSMD6, SLC25A25, ITIH2, SFXN1, CR2, LIG1, TMA16, GRPEL1, PRKCSH, DIAPH1, MAT2A, GINS3, PRDX5, SLU7, SAR1A, SRSF7, HIF1A, VPS51, MTMR14, GLE1, MRPS26, ZNF721, TBCD, AHCYL2, SPART, ZPR1, PHF20, PRICKLE1, MUC5B, GNAI3, GSTP1, PTPN14, PITRM1, DIABLO, KRT1, RSRC2, BAIAP2L1, MAVS, TUBB6, PF4, PSMA4, SLC25A31, TUFM, PCDHGA11, SSH2, ROCK1, MCCC2, MAP2K1, NASP, LCP1, CBFB, GPS1, RBFA, HCFC2, NDUFAF4, PPP2R1A, ARMC6, SSB, ABO, SREK1IP1, KCTD14, SNRPN, RPS4X, USP32, RPL12, NVL, WTAP, TUT4, YAF2, NAP1L4, PDCL3, PEBP1, ANK2, SLC34A1, HK2, CACNA1A, TMEM109, SCO1, IRF2BP1, WHAMM, EMC3, ZMPSTE24, POLR2A, CAPRIN1, AGBL5, NT5C2, KRT2, DDX23, HMGA1, TFG, ALDH9A1, THRAP3, POLA2, KLC2, ESCO1, AKAP1, CMPK1, CNN2, SMC2, HMGA2, KIF15, YWHAH, RPS12, EIF2B4, TIPRL, EIF4E2, MYH9, POTEC, YBX3, RFC5, EDC3, SRPRB, SELENOF, HIRIP3, SEC22B, RABL6, GBF1, KCNMA1, EIF2B2, TPM1, CLIC4, CTPS1, CDK9, DYNLL2, AADAC, ARRB2, EXOC3L2, KIFBP, GAS6, ELOB, SKP2, TSR1, INTS3, PSMA5, TACC3, MYL12B, TFIP11, H2AC8, RPS13, PSMB5, TENM1, XRCC6, GPRC5C, CERS2, CAPZA2, GFM1, HELB, MDGA1, P2RY2, NFXL1, OAT, GRSF1, CLPX, MED29, ANKRD42, OOEP, TFRC, MCM5, HOOK1, BSG, BAG6, PICALM, AGK, RPL19, DEPDC1B, RB1, RPS21, KIF21A, DNAH9, NDUFA5, RPS3, CDC37, DNAH2, PKHD1L1, PDS5A, LONP1, SNRPA1, TENT4B, TIMM44, TJP2, EXOSC6, SART3, GLOD4, CUL1, RPL22L1, HSP90AA1, TOMM20, VPS29, PKN2, ENO1, POLR2E, ZC3H18, LSM12, ALDH1A2, TOMM34, RAD21, MDH2, PPM1A, LSM1, HAUS6, ZNF683, HERC1, FLRT3, EQTN, CAND2, SMCHD1, EEF1B2, SPIN1, LETM1, SRPK1, AP3D1, POTEJ, ACAP2, DPY30, BPIFB2, SRRM1, SEC16A, CRH, SNX27, DDX19B, BICD2, ARL1, NIPSNAP2, CBX5, RAB5C, GPATCH8, HSPA1B, PABIR3, SNRNP48, MOB2, TCHH, H1-0, COX7B, DTL, BZW1, SYNPO2L, ENAH, DCXR, CNGB3, EHD4, PRPF38B, PRKAR1A, SUMO2, ACADVL, NOL9, HMGN1, EIF4B, CEP170, ADSL, ACAT2, ZNF326, VBP1, PKP2, RPS28, RAN, TJP1, BID, FAM32A, U2AF2, ATP2A2, UBR4, NFKBIE, XPR1, ATXN10, RBMX, FRAS1, WDR91, WDR1, LSM3, RARS1, VCL, CC2D1A, CLCC1, CBR1, EIF3G, YEATS4, RRN3, COPG1, PCDHAC2, TMED2, DARS2, MLH1, KCTD9, INTS12, SLK, HMGB3, GFER, NUFIP2, TBCE, POLDIP3, RANBP2, YEATS2, CHMP2B, DSP, PPIB, CORIN, SPINDOC, RPAP3, YARS1, FABP5, WRN, TACC2, CHCHD1, PPA1, ALYREF, TRIM28, RPL27A, MARCKSL1, CD300LG, LRPAP1, PSMD12, CLIP1, KIF1C, MCM3, PUS7, ANKRD9, PAIP1, PGD, SNRPC, SKA2, HSPA9, ABCG2, CD2AP, ACTB, ELP1, CPNE1, SERF2, C1orf198, ARF1, DAZAP1, TRAFD1, LARS1, HMCN1, DKC1, MKI67, G6PD, COPB2, TAFA4, ATXN2L, RPS16, BEND3, RABGAP1, RAC2, ASIP, COPS7A, COPRS, PURB, CKAP2, BUD31, SLTM, RPL36A, CSDE1, DBN1, CCDC150, YWHAB, MYCBP, ARCN1, COX5A, ORC2, CYFIP2, KRT4, RPS23, RFC3, HDGFL2, PSAT1, ETFB, TTLL12, SYNE1, MTA1, KHDRBS1, EXOSC8, NPC1L1, DRG1, EXOC8, PSMB2, SMC4, ACTR2, RBM15, PPFIA2, HSPE1-MOB4, CCDC88A, ANKRD36C, VPS52, LASP1, KCTD20, MTA2, ERBB2, RRM1, PDIA6, SYAP1, PTPN13, PCSK5, FKBP3, CEP250, CCT6A, BUB3, ACOT9, HSD17B4, NPLOC4, RP9, SDHB, OGFOD1, CFAP92, DCTN1, H4C11, ATP1B3, HECTD1, ELOA, DNAJA1, FSIP2, ZMYM2, PSME1, NAMPT, NABP2, TARS1, ATP5PB, ALDH2, DRC12, PZP, GDPD2, ZDBF2, UBE2V1, SDF4, SRP19, ELAPOR1, OAS3, PXDC1, LUC7L2, NUCLEOLIN, HNRNPL, PRDX1, NFKB2, SRI, SRSF4, RP1, FLNB, DNAJC10, LMNA, TXLNG, RPS6KA3, CHD4, NAA25, GOPC, RPL5, ADD3, UCHL5, FLCN, PAK1, CHCHD2, SBDS, PCGF6, EPS15, MAP1B, PDE8A, IVNS1ABP, DLD, VPS4B, THOC2, TRPM6, IL13RA2, ACTA1, MTFR1L, LSM4, SUPT16H, AFG2A, HOMER2, LSM8, UTRN, NUP93, ZRANB2, PDCD2L, TALDO1, RTRAF, PRDX3, MAP1A, TCERG1, EEF1D, FCRL3, UBAP2, AIMP2, RANBP3, NADK2, SKIC2, CDK2, ATP6V1H, AAR2, PANK4, SLAIN2, IGF1R, DBNL, TTC4, CDK1, COPS5, SARNP, POLD3, ARFIP1, USP11, PCBP2, HAT1, NLRP6, CNR1, CAST, EMILIN2, RRP1B, MTREX, TBCB, RBM17, RPL15, PLK3, FAU, AKAP12, HNRNPH3, INO80B, STOML2, PPIL4, FARSB, SCYL2, TRAPPC5, ATXN2, DHX57, CRNN, PDCD6IP, MAP2K2, ARHGAP32, SF3B1, TAGLN2, RPS11, ADD1, PNP, SPATS2L, ACP1, AIMP1, SERPINH1, EDRF1, UBE2E2, ENO3, LMNB1, LRPPRC, CDV3, FIP1L1, KRT20, MPRIP, AKAP9, TBC1D9B, COIL, PGK2, CAMK2D, CLNS1A, FSD1, CREG2, TSC22D2, ATP8B2, PPP2CA, RRP36, ESYT1, SCP2, RAB28, CDK6, RAB34, KIF3A, MRPS18B, UNC13B, SNF8, GANAB, XPO5, COQ9, KRT75, HEXIM1, CACYBP, PDILT, NUMA1, ATG2B, EIF2B3, ACTN3, TAF15, GNG12, WDR81, TCP1, HGH1, PIK3C2A, DBR1, SESN2, SUPT6H, CFL2, INTS8, VPS26A, RPL27, SRPK2, TES, KRT10, JAK2, MCTS1, COPA, SHISA8, SRP68, USO1, PAAF1, PES1, SF3B3, EIF4G1, FKBP8, RNF224, BASP1, MMS19, TAB1, CIAO2B, SF3B4, RPS14, C3, H2BC26, CD46, EPRS1, CHRM3, TBC1D31, METAP2, ESD, SPATS2, ATP6V1E1, GDE1, HSPD1, FBL, RPS24, PDCD5, TPM3, CCDC93, PPIA, SCO2, KRTAP4-11, DHX15, ERP29, UPK3BL1, NUCKS1, ALDH18A1, CCDC50, PRKCE, SLC25A3, HNRNPA3, EXOC4, KPNB1, UBN2, CDC123, GART, TRIP6, SMC3, PARP4, DCUN1D2, NUP205, ARL8A, CLCA2, ADSS2, TAFA2, LAP3, BAG5, NDUFS5, GLRX3, CEP290, SGTA, GAR1, ANP32A, MTPN, UBE2N, FUBP1, TUBGCP3, HAX1, LSM14A, GAK, ZNF622, SF1, EIF3J, PRPF8, SHOC2, DNHD1, SNRPE, STUB1, ARF4, TWF1, DDX24, NDUFS8, TUBB4B, KRT32, IK, PSMD13, NHERF1, FRMPD2, ZNF593, ERO1A, SNX6, MFAP1, ENY2, NME1-NME2, DNM1L, GTF2I, API5, TXNDC9, MCM7, PPP1R12A, NUBP2, C1orf35, KHSRP, ANKRD30B, GNB4, GET4, DDX1, ALDH7A1, IL4R, GNG5, PELO, NUP43, PARP1, IGSF10, AP1M1, PPP4R3A, LDHB, USP22, NCAM1, ATAD3A, PSD2, LRRC47, YME1L1, DPYSL2, PFKM, PDIA4, SPAG9, GTF2F2, RPL7A, ACTN4, PRPF38A, PSMC2, GADD45GIP1, SMARCB1, DR1, FBXO21, CS, PLCL1, G3BP1, AK3, USP7, BTRC, GNL3L, STAM2, RPL17, CTBP2, PPAT, EDF1, PLS3, YBX1, CALU, MTHFD1, PHB2, WBP11, FAM135A, CNPY2, CCDC43, CSTF2T, UCK2, DAD1, RPLP0, SCAMP2, PDE11A, SEC13, HOXC10, LTN1, PSMA6, FZR1, ORC3, UCHL1, DHRS4, PGM1, EIF3B, TUBB2A, MYO1D, TRIM54, DHFR, PGAM1, PLAA, SCOC, GOLGB1, SPMIP6, CSNK2A1, ABCF2, PSMA3, PSMB6, CCT7, PFKFB3, IGF2BP1, MT1A, ADAMTSL1, CEP70, DNAJB11, TPR, MPLKIP, TCEAL4, CAPZA1, PDE6B, SULT1A1, TELO2, LOC100288966, POLR2G, ZNF706, PSME2, VAMP2, DHX36, EIF2B5, ITPRID1, VPS35L, FDPS, ZNF703, AAAS, RBBP6, CARTPT, STK38L, SEC61A2, CRIPT, PRRC2A, UNKL, IGBP1, PPP6R3, PDLIM5, LMNB2, SNIP1, SENP6, KARS1, RCN2, GDI2, MLF2, ENSA, BSN, DOCK1, HSPA1L, NUDC, NAA50, EWSR1, NME4, RYR2, UGGT1, SF3A3, KIF7, ABCB7, ACIN1, SREK1, SNX18, NAA10, NOLC1, EIF2S2, BCKDK, SHTN1, GPR156, RAP1B, FCHSD2, RAB1A, REEP4, E2F7, DDX11, PAPOLA, RPL23A, LAMP1, STK38, PACS2, RPL37A, KIAA1210, LRRFIP2, PRMT5, UBA1, HNRNPR, SAP30BP, SRSF3, RAE1, MAP7D3, LRRC59, NUDT21, DMXL2, NCAPG, RPRD1B, NPM1, ELP3, ASPSCR1, PSMD8, PPM1G, UBE2I, VPS13B, NSMCE3, MORF4L1, CGNL1, MTR, MLLT6, NPEPPS, PSMA2, CLUH, AHCY, TAP2, PSMD7, NDUFAF3, MRTFB, SCRN1, ACACB, NFKBIZ, PHF6, PSMA1, EIF2B1, NACA, CBX3, RNASEH2A, HINT1, CAPZB, PSMA7, RBM27, POLR3C, RYR1, FANCI, HDLBP, FH, QSOX1, TUBG1, SEC31A, UROD, PMPCB, CDH18, IQGAP1, RPS15A, ECD, SGO2, SNRNP200, COX4I1, TNFRSF9, EIF4H, SNX1, CKAP4, POLDIP2, UGDH, SNRPD2, UBXN1, PCNT, HNRNPU, FYCO1, IFT22, RANBP1, DHX38, PSMD10, SMO, NAP1L1, PPP1CA, MRPS7, ADCY10, YWHAZ, CNP, SKP1, DYNC1I2, ACBD3, GPATCH1, DPYSL3, DICER1, NUCB2, CCT5, PHF8, UBXN6, SNRPB2, SRSF2, SRSF1, MPI, CAPN2, FAM76B, SKIC8, SLC3A2, CROCC, PATE1, DDX17, SLC25A11, CPSF6, ARMCX4, SNW1, RNF20, RBM14, PCLO, CLTCL1, WASL, RBM10, PRMT1, ATIC, WARS1, KMT5B, SKA1, GPX4, OGA, PSMD14, SNAI1, COMMD10, PAX4, DOCK8, KPNA3, ARL6IP4, TPD52L2, ALDH5A1, WDR24, QRICH2, FGF2, HNRNPUL1, ARPC2, PFN2, CYP19A1, PPP1R9B, RDH11, PABPC4, SF3A1, TBC1D10B, ANP32E, FAM133B, SNRNP70, UBE2C, MYO1B, PLEC, PSMC3, COL14A1, EPB41L3, SPIN2A, DNAJC7, MYO5B, CTNNBL1, DNLZ, IQGAP2, TPD52, KIF5B, SPTY2D1, PHGDH, DUT, CMAS, CNTNAP2, CLPP, ASIC4, IRAK1, AHNAK, RPS6, BPTF, GPHN, ALKBH8, MEGF8, CACNB2, GFPT1, SDK2, HADHA, CCT8, TUBB, RPS27L, HTR3A, LRRFIP1, H1-10, HNRNPM, ZNF106, ANKFY1, ITGB1, RBM6, NOP58, SNRPD3, AIF1L, RCC1, NUDT5, TFAP2B, MED14, AFM, TRIR, YWHAE, FEN1, JAK1, CSK, RIOK1, TMEM117, TPT1, AIFM1, LMO7, DDB1, ILF3, OGFR, FXYD3, DIP2B, AGFG1, COPB1, RPS27, STAG2, ZC3H15, PFKP, ABRACL, NOMO2, RTN4, PSMB1, AIDA, ZFHX4, PAICS, SUGT1, KCNH7, SUMO3, ATP1A2, TAB2, PMPCA, SPTBN1, NCDN, POP1, PXDN, CCT3, APOB, RPAP2, P3H1, SLC39A3, NECAP1, PIGO, ARPC1A, SSR4, MATR3, CORO1B, AGPS, CCAR2, CHORDC1, DCAF7, STMN3, TMA7, PPIF, THADA, HDAC2, KIF1A, AP3B1, CTTN, DTD1, PLOD1, TEX2, CYP2B6, PFDN5, UBA3, FAM120C, ATP5PD, PRPF19, RAB11FIP1, STX6, NSFL1C, ANKRD18A, KCTD6, REEP5, SCMH1, SEC24C, PSME3IP1, GPKOW, DDX5, EIF1B, GSN, BIRC3, PRKAA2, SYNCRIP, SRGAP3, RPS8, LRRC27, IPO5, ST13, MTHFD2, MDC1, THOC3, ACO2, HLA-B, RPL35, ABCF1, ATP5PO, WDR83, PDLIM1, DPYSL5, VWA5B2, ZNF580, MRPL54, DDX3X, ME1, DYNC1H1, DDX42, GIGYF2, RAB11B, NDUFB10, RBM25, PRPF31, SIDT1, TET3, EIF3D, SNRPD1, IRF2BP2, SAFB, MAP3K7, RIOX1, NSUN2, APCDD1, RUFY1, DNMT1, MYH8, LIMD1, COLGALT1, RPS15, EIF3K, MAT2B, CLPB, RACK1, NIM1K, XPOT, DNAJC21, SEMA3E, ATP5F1D, POLR2I, FKBP5, PRSS50, BBS2, MRRF, RRP1, COXFA4, WDR18, RALA, G3BP2, RLF, KLHDC4, CCNDBP1, DDX6, DIO1, PDAP1, ATRX, AARS1, UQCRC2, NAA15, MYO6, ERVFRD-1, CHMP1B, PFDN1, RPL28, KRT19, OXCT1, PTK2, ARF5, UBA2, HDGF, KLC1, COPZ1, LUC7L, RPL22, KIF4A, DEK, CTPS2, GMPS, PRELID3B, SF3B2, IBTK, SLC25A5, RNPS1, ILF2, SIK2, SRPRA, CTNNB1, TMPRSS7, CWC22, EIF4G2, PTS, ROMO1, PIWIL2, IPO4, PTCHD1, QPCTL, PPP2R1B, ROR1, HSD17B12, EIF3F, SERPINB3, NXF1, FAM117B, PAPSS1, SFRP4, RAVER1, VAT1, PTMA, DYNC2I1, CNOT3, CYB5R3, HTATSF1, PYCR2, PIWIL4, NDUFB7, ZNF568, SERF1A, BRPF1, RPS25, ITSN2, TIMM8A, AP2A2, DCUN1D5, ZNF428, MRE11, TLE3, LZTS2, CAMSAP3, TTN, LENG1, USP15, POLR2C, RPL36AL, THAP9, SPTBN4, RCC2, LDHA, PSMD1, NAE1, CPD, PBX3, NUDT19, MORC1, YTHDF2, COPS4, NEK11, PLA2R1, FLNA, DHX9, LRP1, TMPO, DDX39B, LUC7L3, PPT1, PFKL, TIMM50, YWHAG, ACACA, C19orf53, PDE12, WDHD1, EXOSC10, ZNF33A, KPNA2, STAT3, EML4, PDHB, ABLIM1, IRGQ, EIF2S3, PKM, PKP4, TRAP1, DDX21, NEB, PCNP, FXR1, ACSL3, TOP1, CCT4, STEEP1, HNRNPF, AHSA1, IDH2, RNASEH2C, FER, ADAM12, NARS1, SRP54, PAK4, FHIP2A, PCDHB14, USP14, ETF1, PSMB7, RCN1, CDK11A, DNAJB6, H2BC5, RAB14, HMGB2, HYOU1, MBD3, TRIO, CYFIP1, KRT77, PPA2, OPA1, CHMP2A, CSNK2A2, EIF1AY, PTGES3, AAMP, LAMA5, CIRBP, SHROOM3, TECR, XPO7, CUX2, RIF1, ATP5MG, AASDHPPT, PSMG1, ATG4B, RPN1, PTPRN2, PPM1B, MSH6, MICAL1, CORO1C, RBM12, MTHFD1L, CANX, THOC5, ATP6V1G1, NME1, IRS4, SMNDC1, IMPDH2, RAB8A, PSMD2, NT5DC2, NDUFS3, SARS2, GAPVD1, UBAP2L, TUBB3, PRIM1, OTOF, TTK, APMAP, PIP5K1A, ARPP19, HMGCS1, NOSIP, CAPN6, KTN1, ANKS3, DENND1C, CAD, PSMC6, NSRP1, MRPL32, EEF2
